Source: Rummagene, which extracts columns of genes from supplementary tables. Genes are given as human symbols even where the study used another organism, and not in the table's order.

Genes (500): NSMCE1, NOP16, CEACAM21, DNASE1, RPA2, TRAPPC2L, ZNF528, PIH1D1, CMC1, SEC63, FBXW7, KRT222, DCUN1D4, PPP1R1B, CIAPIN1, GART, SCG5, THOC3, GZMK, MT2A, NFATC2, SCOC, ADPGK, HEATR1, ISCA2, RAPGEF2, UFM1, MTF1, VEZF1, EIF5, COA1, KDELR2, USP15, TOX, IL1RAP, LY75, PPIG, HIF1A, ARHGAP18, CNOT4, ITPR1, YES1, ZDHHC16, HOXC4, TNRC6B, TOP1, NDUFA2, MFF, RARS2, MPHOSPH8, GOSR2, PDE6D, PAIP1, GAPVD1, SS18, FAM177A1, ACOT6, ORMDL1, FAABTP, RGS1, SCML4, GOLIM4, DNAJB1, IL27RA, ZBTB2, FNBP4, TXK, CD58, TIFA, FAM76B, TPD52, YAF2, DCUN1D3, RAB35, HUS1, FSTL1, TRB, GLG1, TRMT2B, MLEC, ESCO1, LITAF, PLPP5, CHI3L2, ZBTB21, HSPA13, SLC48A1, MED13L, NFATC2IP, PWWP2A, HM13, NDFIP2, MEAK7, NAA60, LSM11, FYTTD1, RHOH, TRAPPC3, SLK, MIDEAS, ZNF225, SMC4, RILPL2, UNC119B, DR1, ZNF621, CIBAR1, ARRDC2, NR4A2, GZMB, MBLAC1, COQ5, TTC14, PCMTD1, NOL7, BBIP1, NFYA, HARS2, TBC1D14, HYCC2, ETS1, ALKBH2, PPP1R10, GRSF1, ZMYM6, MYO9A, AP3D1, ANAPC16, TBL1XR1, PPCS, TPRKB, TRA, KMT2C, ACER3, SH3PXD2A, SFMBT1, KCNA3, KPNA5, IKZF3, ZNF362, ERN1, MGMT, JADE1, ATG13, PISD, TAF1A, POGZ, FOS, CLN8, NKAPD1, ERH, HSP90AB1, PLEK, PREPL, DYNC1LI2, GCNT2, PAXIP1, TAGAP, ETV6, CETN3, CD28, HECTD1, TMEM161B, SIM2, TMEM106B, ISOC1, DYNLT2, HIPK2, KIAA1549, SLC2A3, APLP2, IPO5, ZNF483, DOCK5, POLR3H, SLC43A3, TMEM106A, MTO1, MYO1D, TTC3, NEK7, IP6K1, EI24, MCL1, NCOA5, UBE3C, RCC1L, NEK6, CNIH4, SHCBP1, HNRNPDL, SDCCAG8, PHF6, MATR3, CD226, PLEKHA8, C2orf76, TFAM, RAD9A, PBX2, CFLAR, IFNGR2, INTS8, SERTAD1, GPATCH4, NCF2, ENO1, SNRPB2, TIGD7, FAM162A, BATF, SIPA1L2, LARP4, RPS16, GIPR, NRIP1, TRIM25, RPL15, POLR3GL, RLIM, EIF3D, LDAH, MSC, ZNF671, CDK9, ZNF570, RAD51C, B3GALNT1, IL16, GPR183, DTX1, ZNF829, TOP1MT, SPAG9, SLC43A1, SYNE3, MRPS10, DLAT, SYPL1, ATM, ACAD10, CTBP2, SMAP1, NFS1, NME9, BOD1, TRPS1, RAB1A, RORA, UBE2F, NRGN, HOXA1, SENP7, TRRAP, RNF146, CDK6, SFMBT2, PTP4A2, UBASH3B, LGALS8, HGD, ARID5B, SSBP2, PIK3AP1, ALCAM, IL15, NFE2L1, ADCK2, BST2, BMPR1B, ITFG1, ZFP36, PAPOLG, SP1, KLHL27, ANTXR2, AFG2B, ZNF407, CERS6, CCR5, G6PD, TIMM17A, HOPX, CRTAP, OXSM, ERICH1, TGIF1, METTL21A, HLA-DPB1, EBLN2, CREB1, HSPH1, EHD1, UTP11, GTF3A, USP34, ZNF614, RTP4, MS4A1, PPP1CA, RRP8, TFIP11, CWF19L1, GNG2, CCDC59, NSDHL, GCLM, RPLP0, LYN, STX11, PDE4D, ZNF592, UGP2, KLHL41, NPPB, ZNF226, RNASE6, AZIN1, PTPRO, WDR75, PHGDH, CXCR5, ATXN7L1, ALDH7A1, PIK3R2, SUCLG1, HIC2, FKRP, LCLAT1, CEPT1, MRPL41, MSI2, TMCC1, CD74, RABGAP1L, CSNK2B, RRAGB, JUNB, EZR, PBDC1, MARK3, IDH2, TFPT, RPLP1, GZMA, OSTM1, MAP3K12, ZNF224, ZNF227, MAGEF1, GIMAP8, NRROS, PJA2, PARD6B, RNF168, NUP155, NIN, TBC1D1, UBE2L6, PARP3, AZI2, SLC5A6, ZNF780A, SRGAP3, CHST2, HTRA2, TXNIP, VPS11, FBLN5, ZNF222, UQCRB, CTLA4, MRTFB, PLSCR1, GFPT1, TMED4, INTS12, NIFK, BORCS6, SAP30L, CASP1, SNW1, ELP2, AK2, KCTD11, ZNF350, SEMA4A, DNAJC27, PFDN5, SEC16A, TRAF3IP3, ZCCHC10, EOMES, MRPL17, RSBN1, KHNYN, BEND4, DCLRE1A, APBB1IP, TBC1D8, ACAD9, CCL5, NOP9, NAALAD2, NIM1K, GPX2, PPFIBP2, EXOSC2, TRIM27, RFFL, SPOP, TTC4, SNX20, ALG5, PLEKHF2, RDH10, EVI2A, BIRC3, CLDND1, ATG2B, PCNX1, MYO9B, ALG13, MARS2, ELOVL1, SLAIN2, APBA3, IFNG, ERLIN1, CNOT2, ZBTB26, VPS72, CYB5A, GLUD1, WDR74, AGPAT3, VOPP1, KANSL3, TOMM22, GATAD1, MBD4, ZDHHC4, SFSWAP, TEF, TRMT1L, SAMD3, SYNRG, THUMPD3, KDM3B, CDC37L1, BCL2L11, RBM28, CCDC107, IFIT2, GPR52, RAB27A, ZNF286A, RAB37, ATP6V0A2, EIF3J, ZNF846, SEC11A, ABCB6, TRAT1, NDUFB4, FCGR3B, NSG1, INO80D, PLXNC1, CCR7, METTL16, ZNF3, KLF10, SSH1, MICU2, P2RY10, DCAF4, ASB8, RALGAPA2, SEC62, NR1H3, CA6, RAB4A, EAF1, SERINC3, TMCC3, PER1, PDZRN3, GCDH, GPR107, SPTBN5, TMEM50A, S1PR2, GOLGA2, SEPTIN8, GNA12, LYRM2, EBNA1BP2, TXNDC15, IFI44L
Column: pone.0173929.s001.xlsx-20vs3_p0_01-Gene_Symbol
Caption: Of the total 788 DEGs at 20 WPV, 661 DEGs were up-regulated (Fig 1B, **S1 Table**)  List of differentially expressed genes at 20 WPV compared with 3 WPV.(XLSX)  Click here for additional data file

Genes (290): METTL21A, FOS, ZNF222, YAF2, TTC4, PREPL, KLHL41, ATG13, IP6K1, BIRC3, DTD1, CHI3L2, BATF, INTS12, DCAF4, EBNA1BP2, RPLP0, CLN8, WDR74, PCMTD1, DOCK5, HSPA13, NPPB, PER1, INO80D, DCUN1D4, SFSWAP, NSDHL, RALGAPA2, ZCCHC10, TRIM27, NSG1, C2orf76, BORCS6, ESCO1, ISOC1, CDK9, TOMM22, DYNC1LI2, RAD51C, PPP1CA, NR1H3, KRT222, PDZRN3, PISD, GLG1, COQ5, SYPL1, TAF1A, NUP155, GTF3A, KCNA3, GPR107, UGP2, SDCCAG8, HUS1, PPCS, NEK7, HIPK2, AK2, CNIH4, ACAD10, MFF, TRPS1, CLDND1, MARS2, NIN, SLC2A3, RCC1L, SH3PXD2A, NCF2, SLAIN2, ZNF780A, CCDC107, SLC48A1, GCFC2, KCTD11, CMC1, CTLA4, TOX, IFIT2, IL27RA, TEF, HIC2, MBD4, ALDH7A1, IFI44L, CIAPIN1, MTF1, SCML4, SERTAD1, RBM28, CDK6, TMCC1, MAGEF1, PLEKHF2, UTP11, ZDHHC16, NR4A2, ZNF362, THOC3, BMPR1B, FBLN5, MRPL17, GNG2, RAPGEF2, CHST2, MLEC, GAPVD1, MARK3, CRTAP, MS4A1, NRGN, HEATR1, ZNF350, ALG5, ATM, PARD6B, TGIF1, PLEK, TRMT2B, RAD9A, SEMA4A, KPNA5, ZBTB26, DNAJC27, BST2, SAMD3, MATR3, TFPT, TMEM106A, PAIP1, NIFK, ADPGK, NCOA5, NEK6, NFYA, RABGAP1L, ZNF671, SP1, NFE2L1, RARS2, WDR75, ZNF227, DCLRE1A, HM13, HSP90AB1, TRRAP, SEC62, ZNF570, MPHOSPH8, GIMAP8, PARP3, EOMES, KANSL3, GPR183, TXNIP, PHF6, ITPR1, APBA3, PLEKHA8, HECTD1, TFAM, MRTFB, HSPH1, KLHL27, ADCK2, TMEM161B, SLC43A3, DR1, NSMCE1, IDH2, UBE3C, CTBP2, UQCRB, RNASE6, HTRA2, SSH1, ZBTB2, ABCB6, NOP16, VEZF1, PBDC1, HYCC2, INTS8, HGD, NKAPD1, JADE1, TTC3, NFS1, SLC43A1, PAPOLG, LY75, AP3D1, FSTL1, RPLP1, FAM76B, PCNX1, ZNF483, JUNB, MAP3K12, ERN1, SHCBP1, CD74, GPATCH4, YES1, RNF168, MICU2, KDM3B, CD58, CD28, TPRKB, CD226, NAALAD2, FBXW7, SCOC, OXSM, ALKBH2, ISCA2, CASP1, P2RY10, TXK, G6PD, ENO1, SUCLG1, MSC, RLIM, GRSF1, ZDHHC4, PPIG, ZNF829, UBASH3B, VPS72, ZNF226, GSKIP, RTP4, IL15, ZNF528, TOP1MT, RDH10, HOXC4, TMED4, SPOP, BOD1, ORMDL1, EIF3D, KHNYN, ERLIN1, TTC14, PDE6D, RAB1A, TAGAP, GCDH, SNW1, MGMT, SLC5A6, KMT2C, KLF10, RRAGB, SIPA1L2, CCDC59, POLR3GL, ANTXR2, GPR52, SFMBT1, CFLAR, ASB8, PIH1D1, SENP7, IFNG, EXOSC2, MT2A, NDFIP2, RHOH, CCL5, ARHGAP18, RILPL2, IPO5, AFG2B, ZMYM6, RNF146, GART, DTX1, TFIP11, ALCAM, PIK3AP1, PJA2, TIMM17A, SEC63, PPFIBP2
Column: pone.0173929.s001.xlsx-20vs3_p0_01-Gene_Symbol_1
Caption: Of the total 788 DEGs at 20 WPV, 661 DEGs were up-regulated (Fig 1B, **S1 Table**)  List of differentially expressed genes at 20 WPV compared with 3 WPV.(XLSX)  Click here for additional data file

Paper: PMC5363825
